Paper: PMC5779886
Source: Rummagene, which extracts columns of genes from supplementary tables. Genes are given as human symbols even where the study used another organism, and not in the table's order.

Column: mmr-16-06-8019.nxml--Gene
Caption: the comparative 2−ΔΔCt method (28). Sequences of primers for interested genes are listed in **Table I**  Primers used for RT-qPCRPPAR-γLPLAP2RUNX2ALPOPNSOX9AggrecanCOL2
Genes (5): GTF3A, LPL, RUNX2, SOX9, SPP1
